Source: Rummagene, which extracts columns of genes from supplementary tables. Genes are given as human symbols even where the study used another organism, and not in the table's order.

Genes (754): AARSD1, AASDHPPT, ABCD3, ABCE1, ABCF1, ABCF2, ABHD16A, ACADM, ACADVL, ACAT1, ACO1, ACOT7, ACOT9, ACSL3, ACTN1, ACTN4, ACTR1A, ACTR1B, ACTR2, ACTR3, ADD1, ADSL, ADSS2, AFDN, AHCTF1, AHCYL1, AHNAK, AHNAK2, AK1, AK4, AKR7A2, ALDH9A1, ALG1, ALG6, ANAPC7, ANLN, ANP32E, ANXA3, ANXA5, ANXA6, AP1M1, AP2A2, AP2B1, AP2M1, AP3S1, APEX1, APMAP, APPL1, ARAF, ARAP1, ARCN1, ARF4, ARF6, ARFGEF2, ARFIP1, ARHGDIA, ARHGEF2, ARL3, ARL6IP5, ARMC6, ARPC1A, ARPC1B, ARPC2, ARPC4, ARPC5, ASNS, ASPH, ATAD3A, ATL3, ATP1A1, ATP1B1, ATP1B3, ATP2A2, ATP6V1C1, ATP6V1E1, ATXN10, ATXN2L, BCCIP, BLMH, BLVRA, BSG, BTAF1, BYSL, C11orf68, CAB39, CACYBP, CALR, CALU, CAMK2D, CAP1, CAP2, CAPN2, CAPNS1, CAPZA1, CARS1, CASP6, CAT, CAV1, CAVIN1, CBL, CBR1, CBR3, CCNB1, CCT3, CCT4, CCT6A, CCT8, CD2AP, CD44, CD59, CDC23, CDC37, CDK1, CDK5, CDKN2AIP, CFAP20, CGAS, CHMP4B, CHMP5, CHMP7, CHORDC1, CHP1, CISD2, CKAP4, CKAP5, CKB, CLASP1, CLIC1, CLIC4, CLIP1, CMPK1, CMTR1, CNN2, CNOT12, CNP, COASY, COLGALT1, COPA, COPB1, COPG2, COPS4, COPS5, COPS8, CORO1C, CPD, CPNE1, CPOX, CPTP, CRTAP, CSE1L, CSNK1D, CSNK2B, CSTF1, CSTF3, CTPS1, CTSB, CUL2, CUL4B, CYB5R3, CYRIB, DARS1, DCAF8, DCPS, DCTN1, DCTN2, DCTN4, DDX39B, DDX46, DEGS1, DEK, DERA, DHX16, DHX29, DHX30, DIS3, DKC1, DLAT, DLGAP5, DNAJA2, DNM1L, DNTTIP2, DPP9, DPYSL2, DRG2, DST, DYNC1H1, DYNC1I2, DYNC1LI1, DYNC1LI2, DYNLT1, ECD, ECE1, ECI2, ECPAS, EEA1, EEF1B2, EEF1D, EEF1E1, EEF1G, EFHD2, EHD1, EHD2, EHD4, EIF2B2, EIF2B3, EIF2B4, EIF2B5, EIF2S1, EIF2S2, EIF3A, EIF3D, EIF3E, EIF3F, EIF3G, EIF3H, EIF3K, EIF3L, EIF3M, EIF4A1, EIF4A2, EIF4E, EIF4G1, EIF4G2, EIF4H, EIF5, EIF6, ELAVL1, ELOVL5, ELP1, ELP3, EMD, ENO1, ENO2, ENOPH1, ENPP1, EPHA2, EPS8L2, ERAP1, ERI3, ERLIN1, ERO1A, ESYT1, ESYT2, ETHE1, EXOSC10, EXOSC3, EXOSC6, EXOSC7, EZR, FAM114A1, FARSB, FERMT2, FH, FLII, FLNA, FLNB, FLNC, FRYL, FXR1, FXR2, G3BP1, G3BP2, GALNT7, GAR1, GBE1, GBF1, GCLM, GDI1, GLO1, GLOD4, GLUD1, GMPPB, GMPR2, GNA11, GNAI2, GNPDA1, GOLT1B, GOSR1, GOT1, GPS1, GRWD1, GSN, GSTO1, GTF2F2, HARS1, HCCS, HDLBP, HECTD1, HGS, HINT1, HK2, HLA-A, HM13, HNRNPD, HNRNPH3, HPCAL1, HS2ST1, HSD17B12, HSDL2, HSP90AB1, HSP90B1, HSPA4L, HSPA5, HTT, HUWE1, IARS1, IFT25, ILK, IMPDH2, IPO11, IPO5, IPO7, IPO8, IPO9, IQGAP3, IRGQ, ITCH, ITGA2, ITGA3, ITGA6, ITGB1, ITGB4, ITPR3, KANK2, KHSRP, KIF11, KIF2A, KIF2C, KIF4A, KIF5B, KIFBP, KIFC1, KLC1, KPNA6, KPNB1, KRI1, KTN1, LAMB1, LARP7, LARS1, LBR, LDHA, LEMD2, LGALS1, LIMA1, LMAN1, LMNA, LMNB2, LNPEP, LONP1, LRRC40, LRRC8A, LSM3, LTA4H, LYAR, MACF1, MAGED2, MAP1S, MAP2K1, MAP2K2, MAP2K3, MAP4, MAPK1, MAPK14, MAPRE1, MAT2A, MAT2B, MCMBP, MCTS1, MEAK7, MED20, METAP2, MKI67, MMS19, MPI, MPST, MRE11, MRPL48, MSN, MTCH1, MVP, MYADM, MYH9, MYL6, MYOF, NAA10, NAA15, NAA25, NAA35, NAE1, NAMPT, NAP1L1, NAP1L4, NARS1, NCAPD2, NCAPG, NCAPG2, NCAPH, NCEH1, NCKIPSD, NCLN, NCSTN, NDC80, NDRG1, NDRG3, NECTIN2, NEDD4L, NEK7, NHLRC2, NIBAN2, NMT1, NNT, NOC3L, NPLOC4, NRDC, NRM, NSFL1C, NUDC, NUDCD1, NUP153, NUP155, NUP188, NUP205, NUP43, NUP54, NUP58, NUP85, NUP88, NUP93, NUP98, OARD1, OAT, OCIAD1, OCIAD2, OGA, OGFR, OGT, OSBP, OSGEP, OSTF1, OXSR1, P4HA1, P4HA2, PABPC4, PACSIN2, PAFAH1B1, PAFAH1B2, PAICS, PANK4, PARVA, PC, PDCD6IP, PDE12, PDHA1, PDHB, PDLIM1, PDLIM5, PDLIM7, PEA15, PEPD, PFAS, PFDN2, PFDN5, PFKP, PFN1, PGAM1, PGK1, PGLS, PGM1, PGM3, PHC2, PHF6, PI4K2A, PICALM, PITPNB, PKM, PLAA, PLCB3, PLEC, PLIN3, PLOD1, PLRG1, PLS1, PLS3, PML, PNP, PODXL, POGLUT3, POLD2, POLDIP3, PPFIBP1, PPM1F, PPP1R12A, PPP2CA, PPP2R1A, PPP2R5D, PPP4C, PPWD1, PRDX3, PRDX4, PRKAA1, PRKAR1A, PRKAR2A, PRKCA, PRKDC, PRMT5, PRNP, PRPS2, PRPSAP1, PSAT1, PSIP1, PSMA1, PSMA7, PSMB1, PSMC1, PSMC2, PSMD1, PSMD11, PSMD12, PSMD2, PSMD3, PSMD5, PSMD8, PSME1, PSME3, PTDSS1, PTGR1, PTPN11, PTPN12, PTPN23, PYCR2, PYGB, PYGL, QDPR, QPCTL, RAB14, RAB18, RAB3GAP1, RAB3GAP2, RACK1, RALY, RANBP2, RANBP3, RANBP9, RANGAP1, RAP1GDS1, RAP2B, RAPH1, RASA1, RBM12, RBM3, RBM42, RBPJ, RCN1, RDH11, RELA, RETREG3, REXO2, RFC2, RFC4, RFC5, RHOA, RHOG, RIC8A, RNH1, ROCK2, RPA1, RPA2, RPA3, RPL10A, RPL12, RPL14, RPL18, RPL18A, RPL21, RPL22, RPL23, RPL23A, RPL27, RPL27A, RPL3, RPL30, RPL38, RPL5, RPL7A, RPLP2, RPRD1B, RPS10, RPS13, RPS18, RPS9, RRAS, RRBP1, RRP9, RTCA, RTN4, RUFY1, RXRB, S100A10, S100A6, SACM1L, SAFB, SAMHD1, SBDS, SCCPDH, SCFD1, SDHB, SEC23IP, SEC24D, SEH1L, SEPTIN11, SEPTIN7, SEPTIN9, SERPINB1, SERPINB6, SERPINB9, SGTA, SH3GL1, SH3GLB1, SIGMAR1, SLC25A3, SLC25A4, SLC29A1, SLC2A1, SLC35A4, SLC6A5, SLK, SMC2, SMC4, SMCHD1, SMS, SND1, SNRNP70, SNRPD2, SNX9, SOAT1, SP100, SPAG9, SPATS2L, SPTAN1, SPTBN1, SRP68, SRP72, SRPK1, SSR4, STAM, STIM1, STK24, STK38, STK4, STRAP, STT3B, STX7, STXBP1, SUN1, SUPT16H, SWAP70, SYPL1, TACC3, TAGLN2, TALDO1, TAPBP, TARS1, TBCC, TBCD, TCP1, TECR, TES, TFG, THOP1, TIMM44, TIPRL, TJP2, TLN1, TM9SF3, TMEM165, TMEM33, TMEM87A, TMPO, TNPO1, TOMM34, TOMM70, TOP2A, TOR1AIP2, TPD52L2, TPP2, TPR, TRAPPC6B, TRIM26, TRIP10, TRIP12, TRMT5, TSG101, TSPAN4, TSR1, TUBA1C, TUBA4A, TUBB, TUBB2B, TUBB4B, TUBB6, TUBB8, TWF2, TXLNA, TXNDC17, TXNDC5, TXNDC9, TXNIP, TXNRD1, TYMS, UAP1, UBA1, UBA6, UBE2C, UBE2M, UBE2N, UBE2O, UBE3C, UBQLN1, UBR4, UCHL3, UCK2, UROD, USO1, USP14, USP47, USP9X, VAC14, VAPA, VARS1, VASP, VAT1, VCL, VCP, VDAC3, VPS26A, VPS28, VPS29, VPS35, VPS4B, VPS53, VRK1, WASL, WDR1, WDR82, WFS1, XPNPEP1, YARS1, YWHAZ, ZMPSTE24, ZNF185, ZNF326, ZPR1, ZW10
Column: 13578_2024_1336_MOESM3_ESM.xlsx-HeatMap_downMCF7-Gene_names

Genes (384): AARS1, AASS, ABCF2, ACACA, ACSL4, ACSS2, ACTG1, ACTL6A, ACTN4, ACTR10, ADI1, ADSS2, AHCY, AHNAK, AKR7A2, ALCAM, ALDH16A1, ALDH7A1, ANLN, ANXA11, AP2B1, APIP, APPL1, ARHGEF2, ATAD2, ATL2, ATP5F1B, AURKA, AURKB, AXL, BAIAP2, BCAT2, BLVRA, BROX, BSG, C11orf68, CAND1, CAPN2, CAPZB, CASP7, CAT, CAVIN1, CAVIN2, CBR3, CBX5, CCNB1, CCT7, CCT8, CD55, CDC20, CDC73, CDK1, CDK5RAP3, CKAP5, CNN2, CNN3, COPA, CPD, CPSF3, CPT1A, CRTAP, CSDE1, CSRP1, CSTF3, CTBP1, CTNNA1, CTSA, CTSB, CTSC, CTSD, CUL4B, DBN1, DBNL, DCTN4, DDB1, DDX5, DERL1, DHX16, DIABLO, DLG1, DLGAP5, DNAJB6, DNAJC11, DNAJC7, DNAJC9, DNMT1, DPYSL2, DSCC1, DSG2, ECH1, ECI2, EED, EEF1G, EIF3F, EIF4G2, EIF5, ELAVL1, ELP3, EMG1, EPHA2, EPS15L1, EPS8L2, ERBIN, ERLIN1, ESYT2, F3, FADS2, FAM120A, FASN, FDPS, FH, FKBP8, FLNB, FLOT1, FRMD6, FSCN1, G6PD, GALE, GAMT, GANAB, GAPDH, GBA1, GBP1, GCA, GINS3, GIT2, GLB1, GLYR1, GMPS, GNE, GPX8, GTF2F2, GTF2I, H4C1, HADH, HADHB, HDAC1, HDAC2, HELLS, HEXB, HIBADH, HNRNPDL, HNRNPL, HNRNPM, HNRNPUL2, HPCAL1, HPRT1, HS2ST1, HSD17B11, HSD17B4, HSDL2, HSPB1, IARS1, IDE, IDH1, IDI1, IGF2R, IKBKG, ILF2, IMPDH2, IQGAP1, IRF3, ITGA3, ITGB1, KDM1A, KHSRP, KIF2C, KIF4A, KIFC1, KPNA2, KRT18, LAS1L, LASP1, LBR, LCP1, LDHB, LDLR, LGALS1, LIG1, LIMA1, LMNB1, LMO7, LRP1, LSM14B, LTA4H, MACROH2A1, MAGED2, MAP2K2, MAP7D3, MAPRE1, MAT2A, MAVS, MCM2, MCM3, MCM4, MCM5, MCM6, MCM7, MCMBP, MKI67, MOV10, MPDU1, MRE11, MRPL16, MRPL43, MRPL47, MRPS30, MSH2, MSH6, MTA3, MTHFD1, MYL6, MYL9, MYO1B, NCAPD2, NCAPG2, NCAPH, NCBP1, NCBP2, NDC80, NDUFS1, NDUFV2, NEK7, NHLRC2, NIPSNAP3A, NONO, NSDHL, NT5E, NTPCR, NUMA1, NUP155, NUP214, NUP37, NUP43, NUP54, OAT, OGFOD1, OSBPL3, OSBPL9, OTUB1, PACSIN3, PAICS, PALLD, PAPSS2, PARP1, PC, PDHA1, PDLIM7, PGD, PHAX, PHPT1, PIGS, PITHD1, PLEC, PLOD1, PLRG1, PM20D2, POLD1, POLD2, POLDIP2, POLR2A, POLR2B, POLR2G, PPA2, PPAN, PPME1, PPP1CA, PPP1R8, PPP2CA, PPP3CA, PRCP, PRKAR1A, PRKCA, PRKDC, PRNP, PRPF31, PRPF6, PRPF8, PRPSAP1, PSAT1, PSMA5, PSMB8, PSMD14, PSMD4, PTBP3, PTK2, PTPA, PTPN2, PTPN23, PUF60, PYCR1, PYCR2, PYGB, QRICH1, RACK1, RAD21, RAD23A, RALY, RAN, RARS1, RBM10, RBM17, RBM22, RBPJ, RBX1, RCC1, RDH11, RFC5, RIF1, RIN1, RNASEH2C, RNF14, RPIA, RPRD1A, RPS11, RPS15A, RPS6KA4, RRM1, RRM2, SAE1, SCFD1, SCYL2, SEC23A, SEC23IP, SF3B1, SIN3A, SLC25A1, SLC25A24, SLC3A2, SMARCA1, SMARCC1, SMYD3, SMYD5, SPTAN1, SPTBN1, SRP72, STAMBP, SUCLG1, SUZ12, TBCD, TBL1XR1, TCEA1, TES, TFRC, TGFB1I1, THOC6, THOP1, TK1, TMPO, TOMM70, TONSL, TOP2A, TPX2, TRIM28, TRMT5, TSLIG3B, TSR1, TTC27, TUBA1B, TYMS, UBE2C, UBQLN2, UBR7, UGDH, UHRF1, UQCRC2, URI1, USP39, USP5, UTRN, VAPB, VAT1, VCL, VDAC3, VPS35, VTA1, WDHD1, WDR33, WDR46, XPO5, ZCCHC3, ZFP91, ZFPL1, ZFR
Column: 13578_2024_1336_MOESM4_ESM.xlsx-HeatMap_DownPMA-Gene_names

Genes (252): ACIN1, ACSL5, AGO2, AHSA1, AK2, ALYREF, ANKHD1, ANTXR2, ANXA5, APEX1, ARCN1, ARMC6, ARPC1B, ARPC4, ATP2B1, ATP6V1B2, BMS1, BTF3, CAB39, CALR, CALU, CCDC124, CCDC47, CD81, CD9, CDC37, CDC42, CEMIP2, CIRBP, CISD2, CKAP2L, CLTC, CMPK1, CNBP, CNPY2, COIL, COMT, COPE, COPZ1, CORO7, COX5A, COX6B1, CRNKL1, CUL2, CYCS, DAB2IP, DDX46, DDX55, DDX56, DKC1, DNAJA2, DNTTIP2, DST, DYNC1I2, EBNA1BP2, EEF1A2, EFHD2, EIF3A, EIF3L, EIF5B, ENO1, ENPP1, EPG5, ERRFI1, ETF1, ETHE1, EXOC2, EXOSC4, FLNC, FOSL1, FTSJ3, FUBP1, GAR1, GEMIN5, GET3, GLS, GNL3, GNPNAT1, GOLGA4, GSDMD, GTPBP4, HAGH, HARS1, HDDC2, HEXIM1, HK1, HK2, HLA-B, HSP90AA1, HSP90AB1, HTRA2, HUWE1, ICAM1, INF2, IRGQ, ITGA2, ITPA, KANK2, KRR1, KTN1, LAMB3, LARP4, LRPAP1, LSM1, LUC7L, LUC7L2, LUC7L3, LYPLA2, MACF1, MAK16, MANF, MAP1S, MAP2K3, MAPK14, MBOAT7, MGLL, MLH1, MMP1, MMP14, MPHOSPH10, MRPL22, MRPL44, MSN, NAMPT, NAP1L1, NDRG1, NFKB1, NFKB2, NOC2L, NPM1, NSUN2, NUCB1, NUCLEOLIN, NUTF2, NXF1, OCIAD2, OSBPL8, OSTF1, OXSR1, PALM2AKAP2, PBDC1, PDE6D, PDIA3, PELP1, PFDN4, PFDN6, PGLS, PHB1, PIN1, PIN4, PKN1, PLIN2, PLOD2, PLOD3, PNP, POLR2E, PPIF, PPP1R18, PPP2R1A, PRDX5, PRPF40A, PRRC2A, PSMD11, PSMD13, PSMD5, PSME2, PTRH2, RAB7A, RBM25, RBMX, RCN2, RETREG3, RPA3, RPL13, RPL17, RPL21, RPL24, RPL27, RPL27A, RPL28, RPL32, RPL38, RPLP1, RPLP2, RPS13, RPS15, RPS17, RPS19, RPS21, RPSA, RRBP1, RTN4, S100A13, SAP30BP, SCO1, SEC11A, SEC22B, SERPINB2, SERPINB8, SF3B5, SH3KBP1, SLC1A5, SNRPC, SNRPD2, SNX12, SOD1, SOD2, SPAG9, SPANXB1, SRSF1, SSRP1, STAM, STAT6, STMN1, SURF4, SYNCRIP, TBCA, TBCC, TCP1, TFB2M, TGM2, THOC2, TIMM13, TIMM8A, TMA16, TMED10, TMEM165, TMEM41A, TNPO1, TNPO3, TNS3, TOMM22, TOMM34, TOP2B, TPM3, TPM4, TPR, TPT1, TRAF1, TSN, U2SURP, UBAP2L, UBE2M, UBR4, UCHL3, UQCRB, VIM, WARS1, WDR77, YRDC, YWHAH, YWHAZ
Column: 13578_2024_1336_MOESM4_ESM.xlsx-HeatMap_UpPMA-Gene_names

Genes (1755): AAK1, AARS1, ABCE1, ABCF1, ABCF2, ABCF3, ABI1, ACAA1, ACAA2, ACADM, ACAT1, ACAT2, ACBD3, ACIN1, ACLY, ACO2, ACOT7, ACSL3, ACSL4, ACSL5, ACTB, ACTG1, ACTL6A, ACTN1, ACTN4, ACTR1A, ACTR2, ACTR3, ADAM10, ADAM9, ADGRF5, ADH5, ADIRF, ADK, ADPRS, ADRM1, ADSL, ADSS2, AFAP1L2, AFDN, AGFG1, AGPS, AGRN, AHCY, AHNAK, AHNAK2, AHSA1, AIFM1, AIMP1, AIMP2, AIP, AJUBA, AK1, AK2, AK6, AKAP12, AKR1A1, AKR7A2, AKT1S1, ALCAM, ALDH16A1, ALDH2, ALDH3A1, ALDH3A2, ALDH7A1, ALDH9A1, ALDOA, ALDOC, ALYREF, ANKHD1, ANKRD17, ANLN, ANP32A, ANP32B, ANP32E, ANXA1, ANXA11, ANXA3, ANXA5, ANXA6, ANXA7, AP1M1, AP2A1, AP2B1, AP3S1, APBB1IP, APEH, APEX1, API5, APMAP, APOB, APP, APRT, ARCN1, ARF5, ARFGAP1, ARFGAP3, ARFIP1, ARFIP2, ARHGAP18, ARHGAP29, ARHGDIA, ARHGDIB, ARHGEF1, ARHGEF2, ARID1A, ARL6IP4, ARPC1B, ARPC2, ASNS, ASPH, ATG3, ATIC, ATL3, ATP1A1, ATP1B1, ATP1B3, ATP2A2, ATP2B1, ATP2B4, ATP5F1A, ATP5F1B, ATP5ME, ATP5PB, ATP5PD, ATP6V1A, ATP6V1B2, ATP6V1E1, ATXN10, ATXN2, ATXN2L, AXL, B2M, BACC1, BAG2, BAG3, BAG6, BAIAP2, BANF1, BASP1, BAX, BCAP31, BCAR1, BCL10, BCLAF1, BICD2, BIN1, BKGD, BLOC1S2, BLVRA, BLVRB, BOD1L1, BOLA2, BORCS6, BPNT1, BRD4, BSG, BTF3, BUB3, BYSL, C12orf43, C12orf57, C1QBP, C5orf22, CACYBP, CAD, CALB2, CALCOCO2, CALD1, CALR, CALU, CAMK2D, CAND1, CANX, CAP1, CAP2, CAPG, CAPN1, CAPN2, CAPNS1, CAPRIN1, CAPZA1, CAPZA2, CAPZB, CARHSP1, CARS1, CASP3, CAST, CAT, CAV1, CAVIN1, CAVIN2, CAVIN3, CBFB, CBR1, CBR3, CBX1, CBX3, CC2D1A, CCAR1, CCAR2, CCDC12, CCDC124, CCDC22, CCDC43, CCDC47, CCDC50, CCDC6, CCDC88A, CCN1, CCNB1, CCS, CCT2, CCT3, CCT4, CCT5, CCT6A, CCT7, CCT8, CD151, CD2AP, CD2BP2, CD320, CD44, CD59, CDC37, CDC42, CDC42EP3, CDC42EP4, CDC50A, CDC5L, CDCP1, CDK1, CDK6, CDKN2AIP, CDV3, CELF1, CENPF, CEP170, CEP41, CEP97, CFDP1, CFL1, CHCHD4, CHD4, CHLSN, CHMP4A, CHMP4B, CHMP5, CHORDC1, CHP1, CHTOP, CIAO1, CIAO2B, CIAPIN1, CIRBP, CISD2, CKAP4, CKAP5, CKB, CLCC1, CLIC1, CLIC4, CLIC6, CLINT1, CLIP1, CLIP2, CLNS1A, CLPP, CLPTM1, CLPX, CLTA, CLTB, CLTC, CLUH, CMPK1, CNBP, CNDP2, CNN2, CNN3, CNOT1, CNOT12, CNOT3, CNP, CNPY2, CNPY3, COA4, COLGALT1, COPA, COPB1, COPB2, COPG1, COPS3, COPS7A, COPS8, COPZ1, CORO1B, CORO1C, CORO7, COTL1, COX4I1, COX5A, COX5B, CPNE1, CPNE3, CPOX, CPSF6, CPSF7, CPT1A, CRK, CRKL, CS, CSDE1, CSE1L, CSRP1, CSTB, CSTF2, CSTF2T, CSTF3, CTBP1, CTNNA1, CTNNB1, CTNND1, CTPS1, CTSB, CTSD, CTSZ, CTTN, CUL4B, CWC27, CYB5R3, CYC1, CYRIB, DAB2, DAP3, DARS1, DAXX, DAZAP1, DBN1, DBNL, DCTD, DCTN1, DCTN2, DCTN3, DCTN4, DDAH1, DDAH2, DDB1, DDI2, DDRGK1, DDX1, DDX17, DDX21, DDX42, DDX46, DDX47, DDX5, DDX6, DECR1, DEF6, DEK, DENR, DFFA, DHPS, DHX15, DHX9, DIABLO, DIAPH1, DIS3, DLAT, DLD, DLG1, DLGAP4, DLGAP5, DLST, DNAJA1, DNAJA2, DNAJB1, DNAJB11, DNAJB6, DNAJC1, DNAJC3, DNAJC7, DNAJC8, DNAJC9, DNM1L, DNM2, DNMBP, DNMT1, DOCK7, DOHH, DPF2, DPP3, DPYSL2, DR1, DRG1, DSG2, DST, DSTN, DTD1, DTYMK, DUS3L, DUSP3, DUT, DYNC1H1, DYNC1I2, DYNC1LI1, DYNC1LI2, DYNLL1, ECH1, ECHS1, ECPAS, EDC4, EDF1, EEA1, EEF1B2, EEF1D, EEF1G, EEF2, EFHD2, EFTUD2, EGFR, EGLN1, EHBP1L1, EHD1, EHD2, EHD4, EIF1AD, EIF2A, EIF2B4, EIF2B5, EIF2S1, EIF2S2, EIF3A, EIF3B, EIF3D, EIF3E, EIF3F, EIF3G, EIF3H, EIF3I, EIF3J, EIF3K, EIF3L, EIF4A1, EIF4A2, EIF4A3, EIF4B, EIF4E, EIF4G1, EIF4G2, EIF4G3, EIF4H, EIF5, EIF5B, EIF6, ELAVL1, ELOB, ELOC, EMC1, EMD, ENAH, ENO1, ENO2, ENPP1, ENSA, EPB41L2, EPHA2, EPN1, EPRS1, EPS15, EPS15L1, EPS8, EPS8L2, ERC1, ERCC6L, ERH, ERLIN1, ERO1A, ERP29, ERP44, ERRFI1, ESAM, ESYT1, ESYT2, ETF1, ETFA, ETFB, ETHE1, EVPL, EWSR1, EXOSC4, EXOSC6, EXOSC7, EZR, FABP5, FAM107B, FAM114A1, FAM120A, FAM3C, FAM50A, FARSA, FARSB, FASN, FDPS, FEN1, FH, FHL1, FHL2, FIP1L1, FKBP15, FKBP1A, FKBP3, FKBP4, FKBP5, FKBP8, FLII, FLNA, FLNB, FLNC, FLYWCH2, FOSL1, FOXK1, FRG1, FSCN1, FTO, FUBP1, FUBP3, FUS, FXR1, FXR2, FYCO1, G3BP1, G3BP2, G6PD, GADD45GIP1, GALK1, GALNT7, GANAB, GAPDH, GAPVD1, GART, GATAD2A, GATD3, GBE1, GBP1, GCC2, GCLM, GCN1, GDI1, GDI2, GEMIN5, GET3, GFPT1, GGCT, GIGYF2, GIPC1, GLO1, GLOD4, GLRX3, GLS, GMFB, GMPS, GNAI2, GNAS, GNB1, GNB2, GNG12, GNPNAT1, GNS, GOLGA2, GOLGA3, GOLGA4, GOLGB1, GOLIM4, GOLM1, GORASP2, GOT1, GOT2, GPD2, GPHN, GPI, GPKOW, GRB2, GRHPR, GRIPAP1, GRN, GRPEL1, GRSF1, GSDME, GSPT1, GSR, GSS, GSTO1, GSTP1, GTF2E1, GTF2F1, GTF2I, H1-2, H4C1, HADHA, HADHB, HARS1, HAX1, HCFC1, HDGF, HDGFL2, HDLBP, HEBP1, HECTD1, HEXIM1, HGS, HIBADH, HIF1AN, HINT1, HIP1R, HK1, HK2, HLA-A, HLA-C, HMGA1, HMGB1, HMGB2, HMGB3, HMGCS1, HMGN1, HMGN5, HMOX2, HNRNPA0, HNRNPA2B1, HNRNPA3, HNRNPAB, HNRNPD, HNRNPDL, HNRNPF, HNRNPH1, HNRNPH3, HNRNPK, HNRNPL, HNRNPM, HNRNPR, HNRNPU, HNRNPUL1, HNRNPUL2, HOOK3, HP1BP3, HPRT1, HSD17B10, HSD17B4, HSD17B8, HSDL2, HSP90AA1, HSP90AB1, HSP90B1, HSPA4, HSPA4L, HSPA5, HSPA8, HSPA9, HSPB1, HSPBP1, HSPD1, HSPE1, HSPH1, HTATSF1, HTRA2, HUWE1, HYOU1, IARS1, IARS2, ICAM1, IDH1, IDH3A, IFI16, IFIT3, IGBP1, IGF2BP2, IGF2R, IGFBP4, IGFBP7, IK, IKBIP, IKBKG, ILF2, ILF3, IMMT, IMPA1, IMPDH2, INF2, IPO4, IPO5, IPO7, IPO9, IQGAP1, IRF2BP1, IRF2BP2, IRF2BPL, IRGQ, IRS1, IRS2, ITGA2, ITGA3, ITGA6, ITGB1, ITGB4, JAG1, JPT1, JUN, KANK2, KARS1, KCTD12, KHDRBS1, KHSRP, KIF11, KIF2C, KIF5B, KIFC1, KLC1, KLC2, KLC4, KNSTRN, KPNA2, KPNA4, KPNA6, KPNB1, KRT18, KRT6B, KTN1, LAMB1, LAMB3, LAMC1, LAMP1, LAMTOR1, LAP3, LARP1, LARP4, LARP4B, LARP7, LARS1, LASP1, LCP1, LDHA, LDHB, LDLR, LEMD3, LETM1, LGALS1, LGALS3, LGALS3BP, LIG1, LIMA1, LIMCH1, LIMD1, LMAN2, LMNA, LMNB1, LMNB2, LMO7, LONP1, LPP, LRBA, LRCH4, LRPAP1, LRPPRC, LRRC47, LRRC59, LRRFIP1, LRRFIP2, LSG1, LSM12, LSM14A, LSM5, LTA4H, LTF, LUC7L, LUC7L2, LUC7L3, LUZP1, LYAR, LZIC, LZTFL1, M6PR, MACF1, MAD1L1, MAGED2, MAGI1, MANF, MAP1B, MAP1S, MAP2K1, MAP2K2, MAP4, MAP7D1, MAPK1, MAPRE1, MARCKS, MARCKSL1, MAT2A, MAT2B, MATR3, MAVS, MBNL1, MBOAT7, MCAM, MCM2, MCM3, MCM7, MCMBP, MDH1, MDH2, MED20, MEPCE, MESD, METAP2, METTL3, MIA3, MIF, MKI67, MLEC, MLPH, MMS19, MPRIP, MRPL12, MRPS22, MSH6, MSN, MTA2, MTCH2, MTDH, MTHFD1, MTHFD2, MTPN, MVK, MVP, MYCBP, MYH9, MYL6, MYL9, MYO1C, MYO6, MYOF, MZT1, NAA10, NAA15, NAA50, NACA, NACC1, NAMPT, NANS, NAP1L1, NAP1L4, NAPA, NAPG, NARS1, NASP, NCAPD2, NCAPH, NCEH1, NDC80, NDRG1, NDRG3, NDUFAB1, NDUFS1, NDUFV2, NEDD1, NEDD4L, NEK9, NELFA, NELFE, NENF, NES, NFATC2, NFXL1, NFYA, NHERF1, NHERF2, NHLRC2, NIBAN1, NIBAN2, NIT2, NME2, NMT1, NNT, NOL3, NOLC1, NONO, NOP56, NOP58, NOSIP, NPC1, NPC2, NPEPPS, NPLOC4, NPM1, NPM3, NR3C1, NRAS, NRBP1, NRDC, NRP1, NSF, NSFL1C, NSUN2, NT5E, NTMT1, NUBP1, NUCB1, NUCB2, NUCKS1, NUCLEOLIN, NUDC, NUDCD1, NUDCD3, NUDT5, NUDT9, NUFIP2, NUMA1, NUP153, NUP214, NUP43, NUP50, NUP62, NUP88, NUP93, NUP98, NXF1, OAT, OCIAD1, OGA, OGDH, OGFR, OGT, OLA1, OPA1, OPTN, OSBP, OSBPL3, OSBPL8, OSGEP, OTUB1, OTUD4, OVCA2, OXSR1, P3H1, P4HA1, P4HB, PA2G4, PABPC4, PACSIN2, PAF1, PAFAH1B1, PAFAH1B2, PAFAH1B3, PAG1, PAGE5, PAICS, PAK1, PAK2, PAK4, PALLD, PALM2AKAP2, PAPOLA, PAPSS1, PAPSS2, PARK7, PARP1, PARVA, PATL1, PAWR, PAXX, PBDC1, PBK, PBXIP1, PC, PCBP1, PCBP2, PCK2, PCM1, PCMT1, PCNA, PCNP, PCYT1A, PDAP1, PDCD2L, PDCD5, PDCD6IP, PDE12, PDHB, PDHX, PDIA3, PDIA4, PDIA6, PDLIM1, PDLIM4, PDLIM5, PDLIM7, PDS5A, PEA15, PEBP1, PEG10, PEX19, PFAS, PFDN1, PFDN2, PFDN4, PFDN5, PFDN6, PFKL, PFKM, PFKP, PFN1, PGD, PGK1, PGLS, PGM1, PGM2, PGP, PGRMC1, PGRMC2, PHAX, PHB1, PHB2, PHF3, PHF6, PHLDB1, PICALM, PIH1D1, PIN1, PIP4K2A, PITPNB, PJA2, PKM, PKN1, PKN2, PLAA, PLCB3, PLEC, PLEKHA5, PLIN2, PLIN3, PLK1, PLOD3, PLS1, PLS3, PLXNB2, PML, PMVK, PNN, PNP, PODXL, POLD2, POLDIP3, POLE3, POLE4, POLR1C, POLR1G, POLR2A, POU2F1, PPA1, PPA2, PPAT, PPFIA1, PPIA, PPIB, PPID, PPIE, PPIH, PPIL1, PPIL4, PPL, PPM1A, PPM1F, PPM1G, PPME1, PPP1CA, PPP1CC, PPP1R11, PPP1R12A, PPP1R12C, PPP1R13L, PPP1R14B, PPP1R18, PPP1R7, PPP1R8, PPP2R1A, PPP2R1B, PPP3CA, PPP4C, PPP4R2, PPP5C, PPP6R1, PPP6R3, PQBP1, PRAG1, PRCC, PRDX1, PRDX2, PRDX3, PRDX4, PRDX5, PRDX6, PRKACA, PRKAR1A, PRKAR2A, PRKCD, PRKCSH, PRKDC, PRMT5, PRPF19, PRPF3, PRPF40A, PRPF6, PRPS1, PRPS2, PRRC2A, PRRC2B, PRRC2C, PSAP, PSMA1, PSMA3, PSMA4, PSMA5, PSMA6, PSMA7, PSMB2, PSMB6, PSMB7, PSMC1, PSMC2, PSMC3, PSMC4, PSMC5, PSMC6, PSMD1, PSMD10, PSMD11, PSMD12, PSMD2, PSMD3, PSMD4, PSMD5, PSMD6, PSMD7, PSMD9, PSME1, PSME2, PSME3, PSME3IP1, PSMF1, PSMG1, PSPC1, PSPH, PTBP1, PTCD3, PTDSS2, PTGES3, PTK2, PTMA, PTMS, PTPN11, PTPN12, PTPN23, PTPRJ, PUF60, PURB, PXN, PYCR1, PYCR2, PYCR3, PYGB, PYGL, PYM1, QKI, QTRT1, RAB10, RAB11FIP5, RAB14, RAB18, RAB21, RAB2A, RAB34, RAB35, RAB5C, RAB6A, RAB7A, RAB8A, RABAC1, RABEP1, RABGGTB, RAC2, RACK1, RAD23A, RAD23B, RAD50, RAI14, RALA, RAN, RANBP1, RANBP2, RANBP3, RANBP9, RANGAP1, RAP1B, RAP1GDS1, RAPH1, RARS1, RASA1, RAVER1, RBBP4, RBBP7, RBM10, RBM12, RBM17, RBM25, RBM27, RBM39, RBM5, RBM8A, RCC1, RCC2, RCN1, RCN2, RCSD1, RDH11, RDX, REEP5, RELA, REPIN1, REPS1, RETREG3, RFC1, RFC2, RFC4, RFC5, RFTN1, RGS10, RHOA, RHOC, RHOG, RIC8A, RIN1, RNASEH2A, RNASEH2C, RNF113A, RNF126, RNF20, RNF214, RNF40, RNH1, RNPEP, RO60, ROCK1, ROCK2, RPA1, RPA3, RPAP3, RPL10A, RPL11, RPL12, RPL13, RPL15, RPL17, RPL18, RPL18A, RPL19, RPL21, RPL22, RPL23, RPL23A, RPL24, RPL27, RPL27A, RPL28, RPL29, RPL3, RPL30, RPL31, RPL32, RPL34, RPL35, RPL36, RPL38, RPL4, RPL5, RPL6, RPL7, RPL7A, RPL8, RPL9, RPLP1, RPLP2, RPN1, RPN2, RPRD1B, RPRD2, RPS11, RPS12, RPS13, RPS14, RPS15, RPS16, RPS17, RPS18, RPS19, RPS2, RPS20, RPS21, RPS23, RPS24, RPS25, RPS27, RPS3, RPS3A, RPS5, RPS6, RPS7, RPS8, RPS9, RPSA, RRBP1, RRM1, RRP12, RSRC2, RTCB, RTF2, RTN3, RTN4, RUFY1, RUVBL1, RUVBL2, RWDD4, S100A11, S100A13, S100A16, S100A2, S100A4, S100A6, SAE1, SAFB, SAFB2, SAMHD1, SAP30BP, SARNP, SART1, SART3, SBDS, SCAF4, SCAMP1, SCAMP2, SCAMP3, SCCPDH, SCFD1, SCP2, SCRIB, SCRN1, SCYL1, SDCBP, SDE2, SDF4, SDHA, SDHB, SEC16A, SEC22B, SEC23B, SEC23IP, SEC24B, SEC24C, SEC24D, SEC31A, SEC61B, SEC63, SEPHS1, SEPTIN11, SEPTIN7, SEPTIN9, SERBP1, SERPINB1, SERPINB6, SERPINH1, SET, SETD7, SF1, SF3A1, SF3A3, SF3B1, SF3B2, SF3B3, SF3B4, SFN, SFPQ, SFXN1, SFXN3, SGTA, SH3BGRL, SH3BGRL3, SH3GL1, SH3GLB1, SH3GLB2, SH3KBP1, SHC1, SHMT2, SHTN1, SIKE1, SKP1, SLAIN2, SLC16A3, SLC1A5, SLC25A22, SLC25A24, SLC25A3, SLC25A5, SLC25A6, SLC2A1, SLC3A2, SLC4A1AP, SLC7A5, SLK, SMARCC1, SMARCC2, SMARCE1, SMC1A, SMC2, SMC3, SMC4, SMC5, SMG9, SMNDC1, SMS, SMTN, SNAP23, SNAP29, SNAPIN, SNCG, SND1, SNRNP70, SNRPA, SNRPA1, SNRPD1, SNRPD2, SNRPF, SNTB2, SNU13, SNW1, SNX1, SNX2, SNX3, SNX6, SOD1, SON, SOWAHC, SP1, SP100, SPAG5, SPAG7, SPAG9, SPANXB1, SPART, SPATS2L, SPECC1L, SPRY4, SPTAN1, SPTBN1, SQOR, SQSTM1, SRA1, SREK1, SRM, SRP14, SRP54, SRP68, SRP72, SRPK1, SRPRA, SRPRB, SRRM1, SRRM2, SRRT, SRSF1, SRSF11, SRSF2, SRSF3, SRSF5, SRSF6, SRSF7, SSB, SSBP1, SSNA1, SSR3, SSRP1, SSU72, STAM, STAM2, STAMBP, STAMBPL1, STAT1, STAT3, STAU1, STIM1, STIP1, STK10, STK24, STMN1, STOML2, STRAP, STRN3, STX12, STX7, SUB1, SUCLG1, SUCLG2, SUGP1, SUGT1, SUMO1, SUMO2, SUPT16H, SUPT5H, SUPT6H, SVIL, SWAP70, SYAP1, SYNCRIP, SYNJ2, TACC1, TACC2, TACC3, TAF10, TAF8, TAGLN2, TALDO1, TAOK3, TARDBP, TARS1, TAX1BP3, TBC1D4, TBCA, TBCB, TBCC, TBCE, TBL1XR1, TCEA1, TCEAL3, TCEAL4, TCERG1, TCOF1, TCP1, TES, TEX264, TFAM, TFG, TFRC, TGFB1I1, TGM2, TGOLN2, THBS1, THOP1, THRAP3, THUMPD1, TIAL1, TIMM13, TIMM44, TIMM8A, TIMM8B, TIPRL, TJAP1, TJP1, TJP2, TK1, TKT, TLE3, TLN1, TMED9, TMEM205, TMEM263, TMF1, TMOD3, TMPO, TMSB10, TMSB4X, TMX1, TMX2, TMX3, TNPO1, TNS3, TOLLIP, TOM1, TOMM22, TOMM34, TOMM40, TOMM70, TOP1, TOR1AIP1, TOR1AIP2, TP53BP1, TP53RK, TPD52, TPD52L2, TPI1, TPM1, TPM3, TPM4, TPP2, TPR, TPT1, TPX2, TRA2A, TRAM1, TRAP1, TRIM25, TRIM28, TRIM32, TRIOBP, TRIP10, TRIP11, TRIP12, TRIP6, TRIR, TRMT6, TSC22D1, TSC22D4, TSG101, TSLIG3B, TSR1, TSSC4, TTC1, TTLL12, TUBA1B, TUBB, TUBB3, TUBB4B, TUBB6, TUFM, TWF1, TWF2, TXLNA, TXLNG, TXN, TXNDC12, TXNDC17, TXNDC5, TXNL1, TXNRD1, TYMS, U2AF1, U2AF2, UACA, UBA1, UBA2, UBA6, UBAP2, UBAP2L, UBE2E3, UBE2K, UBE2M, UBE2O, UBE2S, UBE2T, UBE2V1, UBE2V2, UBE2Z, UBE4B, UBL4A, UBQLN1, UBQLN2, UBR4, UBR7, UBXN1, UBXN4, UCHL3, UGDH, UGP2, UHRF1, UNC45A, UPF1, UQCC2, UQCRC1, UQCRC2, URI1, USO1, USP10, USP14, USP15, USP19, USP5, USP8, USP9X, UTRN, VAMP3, VAMP8, VAPA, VAPB, VARS1, VASP, VAT1, VBP1, VCL, VCP, VDAC1, VDAC2, VIM, VPS26A, VPS35, VTA1, WARS1, WASF2, WASL, WBP11, WBP2, WDHD1, WDR1, WDR44, WDR77, WIPF1, WNK1, XPNPEP1, XPO5, XPO7, XPOT, XRCC4, XRCC5, XRCC6, XRN2, YAP1, YARS1, YBX1, YBX3, YLPM1, YRDC, YTHDF2, YWHAB, YWHAE, YWHAG, YWHAH, YWHAQ, YWHAZ, YY1, ZC3H15, ZC3H4, ZC3HAV1, ZDHHC5, ZFAND1, ZFP91, ZFYVE16, ZMPSTE24, ZNF185, ZNF207, ZNF428, ZNF511, ZNF598, ZNF622, ZNRD2, ZPR1, ZRANB2, ZW10, ZWINT, ZYX
Column: 13578_2024_1336_MOESM5_ESM.xlsx-Volcano_plot_EMPTY1_CRISP2-Gene_name

Genes (491): ABCF1, ACAT1, ACBD3, ADIRF, AIMP1, AK2, ALDH3A1, ALDH3A2, ANLN, ANP32A, ANP32E, ANXA5, ANXA6, ANXA7, AP1M1, APMAP, ARF5, ARHGDIB, ARHGEF2, ASNS, ATP5F1B, ATXN2L, BAG3, BOLA2, BPNT1, BUB3, C1QBP, C5orf22, CACYBP, CALM1, CAMK2D, CAND1, CAP1, CAPG, CAPNS1, CARS1, CAVIN1, CAVIN3, CBFB, CBX1, CBX3, CCDC12, CCDC124, CCDC43, CCDC50, CCN1, CCT2, CCT4, CCT5, CCT6A, CCT8, CD59, CDC37, CDC5L, CDK1, CDV3, CEP170, CFL1, CHCHD4, CHLSN, CHMP4A, CHMP5, CHP1, CHTOP, CIRBP, CLIC1, CLIC4, CLIP2, CLNS1A, CNBP, COPA, COPS8, CORO7, CPSF6, CS, CSDE1, CSE1L, DARS1, DBNL, DDB1, DDX1, DDX17, DDX5, DFFA, DHX9, DIS3, DLGAP5, DNAJA1, DNAJC1, DNAJC9, DNMT1, DOHH, DTD1, DUT, EDF1, EEF1B2, EEF1D, EEF2, EIF2A, EIF2S1, EIF3A, EIF3B, EIF3D, EIF3E, EIF3F, EIF3G, EIF3I, EIF3J, EIF4A1, EIF4B, EIF5, EIF6, ELAVL1, ELOB, ELOC, ENO1, ENO2, EPB41L2, ERC1, ERP44, ESAM, ETF1, FABP5, FAM120A, FARSA, FDPS, FKBP4, FOSL1, FOXK1, FRG1, FSCN1, FUBP1, FUS, FXR1, FXR2, G3BP1, G3BP2, GAPDH, GART, GCC2, GCLM, GET3, GLRX3, GLS, GMPS, GNAI2, GNB1, GNS, GPHN, GPI, GRPEL1, GRSF1, HARS1, HDGF, HECTD1, HEXIM1, HMGA1, HMGB2, HMGN1, HMGN5, HNRNPA0, HNRNPA2B1, HNRNPD, HNRNPF, HNRNPH1, HNRNPH3, HNRNPK, HNRNPL, HNRNPM, HSP90AA1, HSP90AB1, HSP90B1, HSPA4, HSPA4L, HSPA8, HSPA9, HSPB1, HSPH1, HTATSF1, HYOU1, IFI16, IGF2BP2, IK, IKBIP, ILF2, ILF3, IMPA1, IMPDH2, JPT1, KARS1, KIF2C, KIF5B, KLC1, KNSTRN, KPNA4, KPNB1, LARP1, LARP4, LARP4B, LARP7, LCP1, LDHB, LRPPRC, LRRC47, LRRC59, LSG1, LSM14A, LTA4H, LUC7L, LUC7L2, LUC7L3, LYAR, LZIC, M6PR, MAP4, MARCKSL1, MESD, METAP2, MRPL12, MYL9, NAA10, NACA, NAP1L1, NAP1L4, NASP, NCAPH, NDC80, NDRG1, NFXL1, NFYA, NIBAN1, NPM1, NPM3, NUCKS1, NUCLEOLIN, NUDT5, NUDT9, NUFIP2, OGA, OTUB1, OVCA2, PA2G4, PABPC4, PAG1, PALLD, PARP1, PATL1, PBDC1, PBK, PDCD2L, PDCD5, PDLIM1, PEG10, PEX19, PFDN2, PGD, PGM1, PGM2, PHAX, PHB1, PHF6, PIH1D1, PJA2, PKM, PKN1, PLS1, POLR1D, POU2F1, PPA1, PPID, PPIE, PPM1G, PPME1, PPP1R11, PPP2R1A, PPP2R1B, PRDX1, PRKCSH, PRMT5, PRRC2A, PRRC2C, PSMA3, PSMA4, PSMA5, PSMA6, PSMB2, PSMB6, PSMC1, PSMC5, PSMC6, PSMD10, PSMD11, PSMD2, PSMD3, PSMD4, PSME2, PSME3, PSPC1, PSPH, PTGES3, PTK2, PTMA, PTMS, PUF60, PURB, PYM1, RACK1, RAD23B, RAN, RANBP1, RANGAP1, RAP1B, RARS1, RBBP7, RBM39, RBM8A, RCC2, RCSD1, RDX, REPIN1, RFC4, RGS10, RPA1, RPAP3, RPL10A, RPL11, RPL12, RPL13, RPL17, RPL18, RPL18A, RPL19, RPL22, RPL23, RPL23A, RPL24, RPL27, RPL27A, RPL28, RPL29, RPL3, RPL30, RPL31, RPL32, RPL34, RPL35, RPL36, RPL4, RPL6, RPL7, RPL7A, RPL8, RPL9, RPLP2, RPS11, RPS12, RPS13, RPS14, RPS15, RPS16, RPS18, RPS2, RPS20, RPS23, RPS24, RPS25, RPS27, RPS3, RPS3A, RPS5, RPS6, RPS7, RPS8, RPS9, RPSA, RRM1, RTCB, RUVBL1, S100A11, S100A6, SAE1, SCRN1, SDCBP, SEC31A, SEC63, SEPTIN7, SEPTIN9, SERBP1, SERPINH1, SET, SETD7, SFN, SH3GL1, SHMT2, SLC1A5, SLC25A22, SLC3A2, SLK, SMG9, SMS, SNAPIN, SNCG, SNRNP70, SNRPA, SNRPA1, SNRPD2, SNRPF, SPAG9, SPANXB1, SPATS2L, SQSTM1, SRP14, SRRT, SRSF1, SRSF11, SRSF2, SRSF3, SRSF5, SRSF6, SRSF7, SSRP1, SSU72, STAMBP, STAU1, STK10, STRAP, SUGT1, SUMO2, SUPT16H, SUPT5H, SUPT6H, SYNCRIP, TAOK3, TARS1, TBCA, TBCB, TBL1XR1, TCEA1, TCEAL3, TCEAL4, TCP1, TFAM, TIAL1, TIMM13, TIMM8A, TJP2, TMSB10, TMSB4X, TMX1, TNPO1, TPI1, TPM3, TPM4, TPT1, TRA2A, TRIM28, TTC1, TUBB, TUBB4B, TUFM, TWF2, TXNDC5, TXNRD1, U2AF2, UBA6, UBAP2L, UBE2K, UBE2S, UBE2T, UCHL3, UHRF1, UPF1, USP5, VCP, VPS35, WBP11, WNK1, XPOT, YAP1, YBX1, YBX3, YTHDF2, YWHAE, YWHAG, YWHAQ, YWHAZ, YY1, ZC3HAV1, ZFP91, ZNF622, ZPR1
Column: 13578_2024_1336_MOESM5_ESM.xlsx-HeatMap_DownCRISP2-Gene_names

Genes (303): AAK1, ACAA2, ACAT2, ACIN1, ACLY, ACSL3, ACTG1, ACTN4, ADGRF5, ADH5, AFDN, AHCY, AHNAK2, AIFM1, AIP, AKR1A1, AKR7A2, ALCAM, ALDH16A1, ALDOA, ANXA3, ARHGAP29, ARID1A, ARL6IP4, ARPC1B, ATP2B1, AXL, BASP1, BAX, BIN1, BLVRB, BOD1L1, CALB2, CALD1, CANX, CAP2, CAPZB, CAST, CAT, CBR1, CC2D1A, CCAR2, CD2AP, CD44, CDC50A, CDKN2AIP, CENPF, CHD4, CHMP4B, CISD2, CKAP4, CKAP5, CLIC6, CLIP1, CLPTM1, CMPK1, CNDP2, CNN2, CNN3, COPS3, COX4I1, CPNE1, CPOX, CPT1A, CSRP1, CTSB, CTSZ, DBN1, DCTN1, DCTN2, DDAH2, DDRGK1, DEK, DNAJB6, DOCK7, DST, DTYMK, DYNC1H1, DYNC1I2, DYNC1LI2, ECPAS, EEA1, EHD1, EHD2, EIF4G2, ENPP1, EPHA2, EPS8L2, ERH, EWSR1, FAM114A1, FIP1L1, FKBP1A, FLNA, FLNB, FLNC, FYCO1, GADD45GIP1, GATAD2A, GBP1, GLOD4, GNB2, GOLM1, GPD2, GRHPR, GRIPAP1, GRN, GSS, GSTP1, H1-2, H4C1, HADHB, HIP1R, HLA-A, HLA-C, HNRNPUL2, HOOK3, HP1BP3, HSD17B4, HSPA5, HUWE1, IARS2, ICAM1, IGF2R, IMMT, INF2, IRF2BP1, ITGB1, JAG1, JUN, KCTD12, KRT18, KRT6B, LAMB1, LAMC1, LGALS3, LIMA1, LMNB1, LMNB2, LMO7, LPP, LTF, MAGED2, MAP1B, MATR3, MAVS, MIF, MKI67, MLPH, MPRIP, MTCH2, MTHFD1, MVP, MYH9, MYL6, MYO6, MYOF, NAMPT, NAPG, NARS1, NCEH1, NDUFS1, NEDD1, NEDD4L, NHERF2, NMT1, NNT, NONO, NOP58, NPC1, NPC2, NUCB1, NUMA1, NUP153, NUP98, OCIAD1, OGFR, OLA1, P4HA1, PAFAH1B3, PAGE5, PAICS, PC, PDHB, PDIA3, PDLIM5, PDLIM7, PEBP1, PFDN5, PFKL, PFKP, PFN1, PGK1, PGRMC2, PLEC, PLIN2, PLIN3, PML, PMVK, PNN, POLDIP3, POLR2A, PPL, PPM1A, PPP1R12C, PPP1R8, PPP3CA, PRDX2, PRDX3, PRDX4, PRDX5, PRKCD, PRKDC, PRPF6, PSAP, PSMC3, PSME1, PTDSS2, PTPN11, RAB6A, RAC2, RAD50, RANBP2, RBM5, RETREG3, RHOA, RNASEH2A, ROCK1, RTF2, RTN4, S100A4, SAFB, SCCPDH, SDHA, SEC22B, SF3A1, SF3A3, SF3B1, SF3B2, SF3B4, SFXN1, SFXN3, SH3KBP1, SHTN1, SLC25A3, SLC25A5, SMARCC1, SMARCC2, SMC1A, SMC3, SNAP23, SNTB2, SNU13, SOD1, SON, SPTAN1, SPTBN1, SQOR, SRRM2, STAM2, STX7, SUCLG1, TACC1, TAGLN2, TAX1BP3, TCOF1, TGFB1I1, TGM2, THRAP3, TLN1, TMEM205, TMPO, TOM1, TOMM34, TP53BP1, TPD52, TPD52L2, TPM1, TPR, TRIOBP, TXNL1, U2AF1, UACA, UBE2V2, UBQLN2, UQCC2, UQCRC1, UQCRC2, USO1, USP14, VAMP3, VAPA, VAT1, VCL, VIM, WASF2, WASL, WDR1, WDR44, WDR77, XPO7, ZMPSTE24, ZNF185
Column: 13578_2024_1336_MOESM5_ESM.xlsx-HeatMap_UpCRISP2-Gene_names

Paper: PMC11686873 (part 2 of 2)
